Source: Rummagene, which extracts columns of genes from supplementary tables. Genes are given as human symbols even where the study used another organism, and not in the table's order.

Genes (86): COL11A1, PPP1R18, PCYT2, TVP23A, AGRN, NIBAN3, CCDC82, ELFN1, CD3E, CD7, LST1, PRPSAP1, PRSS50, TBX1, IL12RB2, TPTE, PRSS21, DLK1, GRIK5, CRTAC1, CYP1A1, GPSM3, NOSIP, ISG15, PTP4A1, MEX3A, ABHD1, PRRT3, MAGOH, SIT1, TAP1, WNT6, SPAG11B, B3GALT4, HCN2, TLE1, TCHH, GTF2H4, CXXC5, AVP, TNF, ARPC1B, HOXB7, ACRBP, CLMB, GPANK1, CGREF1, LTA, NABP2, RCAN3, CALCA, NPM2, LGALS3BP, HSPA1L, H1-1, ZBTB38, ZNF839, NOD2, C6orf47, AHDC1, HFM1, TGIF1, ETV3, ITK, TOX, HGF, REC8, SLC39A5, GAL3ST4, ZNF786, TAFA3, ESRP2, PKLR, USP43, OCSTAMP, LMTK3, TEKT4, FLOT1, LTB, ZFTA, DNAH1, ANKRD30B, PRRT1, RFPL2, GIMAP7, ZBTB12
Column: pone.0165488.s010.xlsx-top_GIC_2CpG_10k_txt-Genes
Caption: GIC list to greater than 2 GICs within 10 kb distance from one another (**S3 Table**)  Top list of GIC regions containing 2 or more CpG sites within 10 kb of each other.(XLSX)  Click here for additional data file

Genes (34): TOX, LST1, CLMB, LTA, PRSS21, MAGOH, PPP1R18, RFPL2, PBX2, OCSTAMP, GNGT2, LTB4R2, REC8, CSNK2B, HGF, TLE1, MAB21L1, GAL3ST4, PTP4A1, PRSS50, NABP2, LGALS3BP, ABI3, AVP, SLC39A5, COL11A1, LTB, PCYT2, CYP1A1, FKBP6, ABHD1, CCDC82, GPSM3, KLHL28
Column: pone.0165488.s010.xlsx-top_GIC_2CpG_10k_txt-TSS1500

Genes (20): CGREF1, GNGT2, LTB4R, TGIF1, HGF, RFPL2, CD7, FKBP6, ANKRD30B, ACRBP, MAB21L1, CIDEB, H1-1, ABI3, ITK, LTA, REC8, PRSS50, OCSTAMP, PRSS21
Column: pone.0165488.s010.xlsx-top_GIC_2CpG_10k_txt-TSS200

Genes (28): LGALS3BP, TBX1, NPM2, HGF, CIDEB, SLC39A5, TRIM50, ANKRD30B, ACRBP, CALCA, AHDC1, TPTE, AVP, DNAH1, CDK11B, CD3E, GIMAP7, ELFN1, LST1, RFPL2, LTB4R, JRKL, CLMB, TVP23A, GPSM3, ZBTB38, TLE1, CGREF1
Column: pone.0165488.s010.xlsx-top_GIC_2CpG_10k_txt-X5_UTR

Genes (19): AVP, TRIM50, TEKT4, LGALS3BP, ACRBP, TOGARAM1, CGREF1, ITK, HGF, JRKL, TPTE, B3GALT4, TVP23A, TLE1, ANKRD30B, OCSTAMP, PPP1R18, MAB21L1, C6orf47
Column: pone.0165488.s010.xlsx-top_GIC_2CpG_10k_txt-X1stExon

Genes (53): ESRP2, CCDC82, HFM1, GRIK5, PRRT3, TAP1, CDK11B, AGRN, ZNF786, ZFTA, LMTK3, ZBTB12, SIT1, NPM2, LTB4R2, GAL3ST4, HSPA1L, SPAG11B, ISG15, PRPSAP1, USP43, CD7, PKLR, ZNF839, CRTAC1, NRM, PRRT1, NIBAN3, TCHH, PRSS21, TEKT4, GPANK1, NOSIP, DLK1, LTB, CD3E, TAFA3, NOD2, HCN2, MEX3A, PPP1R18, IL12RB2, ARPC1B, REC8, GTF2H4, CXXC5, LST1, NOTCH4, HOXB7, ETV3, TBX1, FLOT1, TLE1
Column: pone.0165488.s010.xlsx-top_GIC_2CpG_10k_txt-Body

Genes (11): TCHH, ETV3, TNF, GRIK5, PRRT1, GPSM3, ZFTA, CXXC5, WNT6, RCAN3, LTB
Column: pone.0165488.s010.xlsx-top_GIC_2CpG_10k_txt-X3_UTR

Paper: PMC5085095
